Gene lists read by software from the paper's tables and supplementary files (Rummagene). Names were converted to human gene symbols, whatever the organism studied; row order is not kept.

Genes (6): CD40 CD69 CD70 CD80 CD83 CD86
Column: JIR2018-2505818.nxml--Unnamed_0
Caption: CD80, CD83, and CD86 on Namalwa cells without affecting viability as measured by WST-1 (**Table 1**)  In vitro phenotypic characterization of OSU-T315 on NamalwaFlow cytometryCD40CD69CD70CD80CD83CD86WST-1

Paper: PMC6157143
